Source: Rummagene, which extracts columns of genes from supplementary tables. Genes are given as human symbols even where the study used another organism, and not in the table's order.

Genes (17): CHRM1 CNR1 DRD1 DRD2 GAPDH GRIA1 GRIA2 GRIA3 GRIN1 GRIN2A GRIN2B GRIN2C GRIN3A HSP90AA1 NOS1 NOS3 SDHA
Column: srep40190.nxml--Transcript
Caption: of beta-actin in LGS-ko striatum but not in the CA1 region of the hippocampus (**Table 1**)  Alterations in striatal and hippocampal gene expression in mice lacking liver-specific GS (LGS-ko)Neurotransmitters and neuromodulatorsGluA1GluA2GluA3GluN1GluN2AGluN2BGluN2CGluN3AmGluR1mGluR5M1RD1RD2RCB1A1RPlasticity-related enzymesChATnNOSeNOSStructural proteins and Housekeeping genesPSD 95Beta-actinSDHAGAPDHB2mHsp90

Paper: PMC5220341
